Paper: PMC8675150
Source: Rummagene, which extracts columns of genes from supplementary tables. Genes are given as human symbols even where the study used another organism, and not in the table's order.

Column: v1.xml-Table_1-Unnamed_0
Genes (18): CCL2, CCL20, CCL25, CCL3, CCL4, CXCL1, CXCL8, CXCL9, HGF, IL10, IL17A, IL17C, IL2, IL6, LIF, OSM, REG1A, TNF
